Paper: PMC7201977
Gene lists read by software from the paper's tables and supplementary files (Rummagene). Names were converted to human gene symbols, whatever the organism studied; row order is not kept.

Column: 40168_2020_804_MOESM7_ESM.xls-Supplemental_Table_2-Unnamed_2
Caption: Of the 54**1**  Additional file 7: Supplemental Table 1. Percent coverage and mean normalized bacterial spectral counts of KEGG ko level functions from neovaginal and cis vaginal compartments. Supplemental Table 2. Proteins differentially abundant between neovaginas and cis vaginas. Supplemental Table 3. Enriched host pathways positively associated with the neovaginal compartment compared to the cis vaginal compartment. Supplemental Table 4. Enriched host pathways negatively associated with the neovaginal compartment compared to the cis vaginal compartment. Supplemental Table 5. Human protein correlates of bacterial diversity as measured by Shannon's H index. Supplemental Table 6. Enriched host pathways positively associated with bacterial diversity as measured by Shannon's H index. Supplemental Table 7. Enriched host pathways negatively associated with bacterial diversity as measured by Shannon's H index. Supplemental Table 8. Immune cell protein set signatures that overlap with signatures enriched in the neovagina. Supplemental Table 9. Taxa included in the curated database and each taxa's protein detection from initial TREMBL bacteria database search
Genes (158): RCC2, RO60, CRNN, KRT13, C6, PPA2, ETFB, SPRR1A, LYPD3, GIPC1, TGM3, MUC5B, TP53I3, PSMB5, TTC9, TLN1, GET3, SPINK7, ADH5, HEXB, KRT4, ACAA2, IDE, KRT5, SF3B1, ATP5PF, PRSS27, FUS, TXN, RDX, TTR, GFUS, KRT6A, GOT1, ALDH16A1, TXNL1, FGA, PDLIM1, C1orf116, G6PD, S100A10, UGDH, CSRP1, CRYAB, NAP1L4, CRISP3, CS, SPINK5, ACO1, ARPC2, IDH3A, HNRNPUL2, ALDH7A1, KRT16, GLUD1, H1-2, ASL, GSN, ECH1, ALOX12, SULT2B1, MVP, KLK10, PSCA, EEA1, CAMP, PSMA5, ENSA, PKP1, CFH, IDH2, CCDC6, ALDH1A3, NPEPPS, CDH17, AHCY, MANF, IMPA1, UBE2V1, CASP14, ACO2, NACA, SPRR2D, TPM4, MTPN, IVL, GSTP1, SCIN, DSG1, DBI, C6orf132, SOD3, PROM1, CORO1C, AUH, CELA3B, NARS1, GNS, DSG3, DECR1, RTN4, KRT19, VCP, PSMB6, ALDH3A1, DDT, VASP, UQCRH, S100A14, CDA, TPI1, KARS1, SF3B3, ARF1, ENO1, KRT24, LCP1, PPL, SPRR3, ATP5F1A, PAFAH1B1, EPHX2, APOA2, ANXA1, KRT6B, CPA4, PRPS2, YWHAH, FH, ACAT1, STX7, RNPEP, TMPRSS11E, ARPC1B, TXNDC11, MYH14, GALE, SRI, RACK1, HMGCS1, YWHAE, SRSF1, EML2, ERO1A, KRT6C, KRT20, HARS1, LCN2, ASS1, TGM1, DSG2, MARCKS, WFDC2, LIMA1, MISP, QSOX1, CRK, KTN1

Column: 40168_2020_804_MOESM7_ESM.xls-Supplemental_Table_5-Supplemental_Table_5_Human_protein_correlates_of_bacterial_diversity_as_measured_by_Shannon_s_H_index
Genes (102): KLK12, RAB1A, ACO2, MISP, CLYBL, SPRR3, S100A2, CCT4, RPL18, SIRPA, PROM1, HARS1, TXN, ATP1A1, TMPRSS11E, H1-5, APOH, S100A7, TPD52, FAM3D, CFH, ADPRS, CFB, HRG, C1orf116, BLMH, SERPINB9, EFHD2, CLTC, SEMG1, AHNAK, ACAA2, EML2, UBE2I, PYGL, CRISP3, HSPA5, RNH1, PNP, IVL, ENSA, GALE, AIMP1, HMGCS1, HSPA4, TCP1, GPT, VCP, PKP1, OVGP1, IGFBP3, RAC2, NUDC, GPX3, CRYAB, GLOD4, ANXA2, NSF, NPC2, SEMG2, SPRR1A, CALR, H4C1, CHMP2A, ATP5F1A, TNC, PLD3, MUC1, RCC2, NAPRT, CORO1C, PITHD1, DYNC1H1, PSMB6, PCNA, FKBP4, H6PD, H1-0, BIN2, PLIN3, PDHB, ITIH4, ECI1, H1-2, U2AF2, HEXB, PLEK, FOLR3, IMPA1, ARPC1B, SPINK5, CEACAM8, AGAP2, GSN, FH, FABP5, HP, ALDH7A1, RNASET2, CAPN2, DSG2, ALDH2
